Gene lists read by software from the paper's tables and supplementary files (Rummagene). Names were converted to human gene symbols, whatever the organism studied; row order is not kept.

Genes (5): ACACA, CCNA2, CCND1, JUN, MYC
Column: mmr-19-05-3431.nxml--Genes
Caption: were synthesised by Shanghai Generay Biotech Co., Ltd. (Shanghai, China) and are presented in **Table II**  Primer sequences used in reverse transcription-quantitative polymerase chain reactionhACC1rACC1CCND1JUNMYCCCNA2hβ-actinrβ-actin

Paper: PMC6472107
